Paper: PMC6298445
Gene lists read by software from the paper's tables and supplementary files (Rummagene). Names were converted to human gene symbols, whatever the organism studied; row order is not kept.

Column: msx167.nxml--Genes; msx167_supp.docx-1-Genes; msx167_supp.docx-3-Genes; msx167_supp.docx-4-Unnamed_0
Caption: 0.18, with COX1, 2, and 3 having the lowest gene-specific estimates (ω ≤ 0.03) (**table 1**)  Data Set PropertiesRangeATP6ATP8COX1COX2COX3CYTBND1ND2ND3ND4ND4LND5Tconc
Genes (12): MT-ND4, MT-ND3, MT-CO2, MT-ND1, MT-ATP8, MT-CO3, MT-ND2, MT-CYB, MT-ND4L, MT-CO1, MT-ATP6, MT-ND5

Column: msx167_supp.docx-0-Genes
Caption: bootstrap proportions (BP > 50%) and BY posterior probabilities (PP > 90%) (fig. 1 and**supplementary fig. S1**)  Click here for additional data file
Genes (6): MT-ND2, MT-CO2, MT-CYB, MT-ND3, MT-ND4L, MT-CO1

Column: msx167_supp.docx-2-Genes
Caption: bootstrap proportions (BP > 50%) and BY posterior probabilities (PP > 90%) (fig. 1 and**supplementary fig. S1**)  Click here for additional data file
Genes (11): MT-CO1, MT-ND4, MT-CO2, MT-ND3, MT-ND1, MT-ND2, MT-CO3, MT-ND4L, MT-ATP8, MT-CYB, MT-ND5
